Source: Rummagene, which extracts columns of genes from supplementary tables. Genes are given as human symbols even where the study used another organism, and not in the table's order.

Genes (7): ESCO2, GLI3, HOXD13, LMBR1, SALL1, SALL4, TBX5
Column: JMG-46-11-0730.nxml--Gene
Caption: The molecular/cytogenetic and clinical details of this “genetic diagnosis” cohort are summarised in **table 2**  Clinical characteristics of patients with a confirmed molecular genetic diagnosisHandsGLI3HOXD13SALL1SALL4TBX5ZRS–ESCO2

Paper: PMC2764122
